Paper: PMC11422505
Gene lists read by software from the paper's tables and supplementary files (Rummagene). Names were converted to human gene symbols, whatever the organism studied; row order is not kept.

Column: bbae471.nxml-Table_2-Gene
Genes (18): ALB, AR, ASCL1, BEX1, CACNA1A, CHGA, CPNE4, DDC, ENO2, FGB, FGG, FOLH1, GAPDH, HGFAC, MAST1, NCAM1, RBP4, SYP
